Paper: PMC4166427
Source: Rummagene, which extracts columns of genes from supplementary tables. Genes are given as human symbols even where the study used another organism, and not in the table's order.

Column: JOPH2014-705783.nxml--Cytokine
Genes (5): IL18, IL6, IL10, IL1B, IL3
